Gene lists read by software from the paper's tables and supplementary files (Rummagene). Names were converted to human gene symbols, whatever the organism studied; row order is not kept.

Genes (7): FOXJ1 GAPDH NKX2-1 POU5F1 SCGB1A1 SFTPC UBC
Column: 1465-9921-10-105.nxml--Gene
Caption: PCR reaction mixtures contained cDNA template, **1**  Real-time PCR primers and probesGAPDHUBCFOXJ1SP-CCC16Â-Tubulin IVNKX2.1POU5F1Aq5VimentinNanog

Paper: PMC2777141
